Paper: PMC5920784
Source: Rummagene, which extracts columns of genes from supplementary tables. Genes are given as human symbols even where the study used another organism, and not in the table's order.

Column: etm-15-05-4243.nxml--Gene
Caption: using the SYBR-Green PCR kit (Takara Bio, Inc., Otsu, Japan). Primers are listed in **Table I**  Primers used for reverse transcription-quantitative polymerase chain reactionAQP-1AQP-2AQP-3AQP-4AQP-6AQP-7AQP-8AQP-11Tumor necrosis factor-αIL-8IL-1βMonocyte chemoattractant protein-1GAPDH
Genes (7): AQP3, AQP6, AQP8, MINDY4, GAPDH, AQP11, AQP2
